Paper: PMC11546459 (part 3 of 3)
Gene lists read by software from the paper's tables and supplementary files (Rummagene). Names were converted to human gene symbols, whatever the organism studied; row order is not kept.

Column: mmc2.xlsx-Plasmablast-Unnamed_0
Genes (2202): B3GNT2, MYO9B, HYCC2, CD226, MGLL, CNDP2, CALR, GPHN, TMED3, IFIT1, NF1, MAD1L1, RORA, IFIT3, WDR74, NSUN2, DDX39A, ZUP1, KPNA2, EIF3I, QTRT1, ITGAL, APBB1IP, BCL7A, HNRNPAB, TMEM273, CAPRIN1, XRN1, UGCG, TIMM17A, PRP4K, UTP11, REL, TXNL1, BRWD1, ANKLE2, MRPL23, ATP6V0B, HSPB1, SLC44A2, MSH6, RPS10, SMIM19, PCNP, SOD2, MDFIC, PLK4, PKM, PSME3, NONO, WDHD1, FASN, NOP53, HDHD5, LPXN, CSF2RB, FASTKD2, NUBP2, RALGAPB, TRPM7, TUBA1C, UBR3, AP3D1, ZNF394, HNRNPU, IL10RB, CHORDC1, UTP18, ARGLU1, HCST, EIF5A, ZNF430, SNX3, MTIF2, NDFIP2, IFI35, CEBPB, RETREG2, RSRP1, CCAR2, RBMX, HNRNPA0, MRM2, CSK, SACS, RGCC, SCAF8, NAA15, ELL, NOA1, SNRPB, LRBA, D2HGDH, MAD2L1BP, B3GALNT2, GLRX3, ATL3, MGAT1, MSL3, CAPZA1, ADAM15, MRPS25, IL2RG, HSPA5, SFXN1, AARSD1, MAGED2, DHCR24, ITM2C, PCNA, EPM2AIP1, PA2G4, FAM177A1, POLG, ARF4, CDC42, VIM, ENY2, TMEM87A, TMEM214, CHST12, RO60, PNRC1, CHMP7, TRPV3, IL17RA, KCNK6, MTMR2, NCOA2, PAQR4, PKIG, CTSH, SPN, RNF4, CACYBP, PLGRKT, ZBED2, NUDCD3, HCFC1, CARHSP1, TAOK1, RBM19, VKORC1L1, ZNF761, CKB, TAF1D, HSPH1, ZC3H15, H2AZ1, HSD17B10, DHCR7, ANKRD33B, MRPL18, MFSD1, MAGOH, EXO1, SRP9, NAT10, ETFB, SCCPDH, RPS8, TSPO, EPSTI1, IFT25, POLD1, MPHOSPH9, AZI2, RBBP7, EBP, RBM28, ECSIT, PAG1, DDX50, POU2F2, CREB3, DDX17, POLRMT, LAMTOR3, EMC10, LMAN2, CD151, HEATR1, ADSL, CNOT9, PMS2, ELOVL5, ACLY, RPL32, ARHGDIA, CCT5, TAF15, TOMM7, CPNE5, TRAPPC5, GPS1, NDUFAF8, ARID1B, TMX2, GPX7, GIGYF2, CCDC82, GEMIN4, C15orf40, FSCN1, TTC21B, ZCCHC9, LRRFIP1, IRF1, RAB11A, MIMS1, LAPTM5, PDHB, SWAP70, NAA50, LARP1, ZFAND1, GPATCH4, ASL, PTMS, UBE2W, BCKDHA, CLK3, APOBEC3C, RPS19, MFNG, YARS2, PLP2, NEU1, ACTB, NUP107, IL3RA, DGCR2, PLEKHB2, ETV6, GAPVD1, PDXK, CEP164, PRDX5, TIMM10, N4BP2L2, JPT2, RINT1, MYO1E, CD74, YJU2, PDCD11, ITGB2, HDGF, XAF1, SMARCA4, MT-CO3, SNX12, RAP1A, PARL, LAGE3, IFT57, NKG7, DDIT4, DENND5B, ALDH16A1, RPL10, SYNGR2, PSMC5, BTN2A1, TWF2, PNISR, MRPL39, RBM3, TXNDC15, ACP1, DGKZ, TEFM, SAT1, IFNGR1, CUL2, SHFL, MRPS16, EBF1, ATAD2, PIGT, RABEP1, STMN1, MTPN, GOLGA4, CDKN1A, KMT2A, COMMD1, PRH1, RHOBTB2, PFKL, EIF4A2, EHMT2, NUDT5, TPM3, AFMID, MRPL43, EMD, RIF1, CCL5, EIF4A1, APOBEC3G, SLIRP, CCDC47, NOTCH2, VPS13C, EML4, TOX, COPS6, SPTLC2, ADA2, CTSZ, TTLL12, CYC1, SNX9, HNRNPA3, C12orf75, ETF1, SRRT, RICTOR, SLC35F5, ZC3H18, DOP1B, YKT6, TNFRSF1B, ACTR3, HMGB2, TNF, CCNE1, SMPD2, TNPO1, CENPK, METTL3, FYB1, PRDX4, ATP1B3, CNTLN, INSIG1, NCLN, CAPZA2, PGAM1, UBQLN2, SEPTIN7, DGKE, RUVBL2, RRP1, ATP2C1, DHX9, BMS1, CD59, NIPBL, KATNBL1, PRDX1, CDK5, HSP90B1, NCF1, MKI67, APLP2, STRN, MSRA, WDR36, NRAS, ARID2, GABARAPL2, PPM1M, GMPS, DPYSL2, B2M, ADISSP, TSG101, HERC1, CALM1, ANP32B, PHLDB3, CDK4, MRPL58, MYC, RNF168, PABPC4, EWSR1, HSPA8, SCAF11, DNAJC21, GPAA1, STOML2, SUPT7L, COQ10A, OCEL1, TRMT61A, CDC45, ZNF460, SLC16A1, MT-ATP8, CNTRL, TAGLN2, NUDC, CCDC12, MEGF9, CD99, KAT8, TONSL, MTHFD1L, MRE11, HAT1, THEMIS2, GSDME, LSM4, PDCD1, ACSS1, MX1, HVCN1, CD38, KCNN3, SELENOS, PIK3AP1, GNAI2, RHOG, CUTA, ACSL3, MCCC2, PPP4R1, ATP7A, KIDINS220, COPG1, IFITM2, TNPO3, RPL38, RANBP1, SMC2, NSMCE4A, LGALS3, MRPL16, PGM2, PTBP3, BRD4, TNFSF10, CCDC25, RNF114, MT-ND4, ZNF33A, PMEPA1, PODXL2, FUS, CDIP1, USF2, DIAPH1, ARHGAP25, FAM50A, TBC1D14, BAP1, NFE2L2, MZB1, BSCL2, EIF2B2, CHMP2A, CD3E, TDP1, MRPS33, EIF4A3, USP14, COPS4, AIFM1, STARD7, SLC43A3, TBC1D9B, NCOA3, ERBIN, TUBB, MAGOHB, DUSP16, HK1, PQBP1, LETM1, VPS13A, SLAMF7, MDM4, E2F6, MZT2A, MSH2, ADORA2A, PSMA1, CDC123, PPT1, CDCA7, TIAL1, ZBED1, AKAP13, UBE2G2, DHX58, MAN2A1, OGG1, LAS1L, PIGS, BCAT2, CLN3, PDIA5, LY75, HSPE1, VWA8, FDPS, ABCF2, SYNE2, LMO4, SPCS2, PRNP, CDT1, PSMB10, ACBD6, DNAJC4, GIGYF1, DDX60L, LSM7, KDM5D, FKBP11, VAC14, DNAJC9, CREM, CANX, GRAP, CD58, RRN3, KIF22, RNF11, PHF3, ZNF76, CENPU, BLVRA, PCMT1, BRD3, EIF4E, NUDT21, LNPEP, CMPK1, MCFD2, CELF1, ENTPD6, C2CD3, NDUFV3, SRSF5, SNRNP200, COL4A4, BLM, EIF4G1, PRRC2C, WASHC2A, CD3D, PCK2, TACC1, PRIM1, LEPROTL1, NMT1, UQCRH, PTPN1, SUB1, NOL9, SMG8, RAB8A, EP400, COPE, TRAF3IP3, SLC25A17, CLK1, CAMK2G, NDUFB4, STK10, SASH3, AGO3, HYLS1, DCAF7, CD96, ARHGAP9, OAS3, ENO1, UBALD2, OAS2, UBE2Q1, HADH, TSC22D3, ERCC3, VHL, NUP205, SETX, SPNS1, ARHGAP17, MYO5A, FBXO42, LARP4, HECTD1, DMXL1, LPGAT1, SYMPK, UBR5, METTL2B, PSMB8, ID3, TMX3, MED29, ARMCX3, BMP8B, MRPL49, PPRC1, CYTIP, COX5A, HMGCR, NIN, CHD7, RPL23, SEPTIN2, PCNT, SEC14L1, SLF2, SAMD9L, HDAC9, SELENOK, NDUFA7, CHD4, CCT2, SQOR, HERC6, PAK2, PHGDH, RDH11, MRPL42, MTG1, BTBD1, TPST2, AUP1, LAX1, ATG4D, SLBP, VPS28, ARHGAP15, USP10, LPCAT1, JMJD1C, CBL, RPS12, NHLRC2, ANP32A, SNRPE, ARL6IP5, TMCO4, MT-CYB, ARHGAP21, SF3B2, HAX1, MTHFD1, NUP133, RFC4, EZR, MT-ND5, PDCD6IP, SLC30A7, ERCC2, AAAS, PCID2, HSP90AA1, PPP2R3C, IRF5, ATXN3, AGL, HM13, BLK, DPH1, LSP1, ERI1, LUC7L2, CYBA, CCDC107, SOX5, NLRC5, STIMATE, SLC66A1, AKAP11, NSD2, JAZF1, FKBP1A, ETNK1, WASHC4, GNL2, PHF1, TMEM263, RUFY3, TMEM141, ASS1, WNK1, DDX23, DTNBP1, TNKS2, CCND1, NKTR, DYNLL1, NSD1, RPN2, SPOCK2, AKAP1, ISG20, NOAZFP, EBNA1BP2, SELENOW, AIDA, PRMT2, INTS3, HLA-DMB, MTMR4, DNAJB1, MT-ND3, CORO7, PCLAF, GPAT4, TLK1, DCTPP1, MRPS11, SUGP2, EMSY, MMADHC, HNRNPR, MAPRE1, TPX2, RNMT, MCM7, NDUFAB1, NRROS, TVP23B, S100A6, RPN1, BOP1, HAUS6, ADAM17, ZFP36L1, PTTG1, PRMT1, GZMB, USP20, NDUFB9, RNASEH2A, NUDT16L1, OPA1, CCT7, MRPL34, SPG7, CFL1, SLC38A10, ACTG1, CSE1L, SNX11, YIPF2, NSL1, CLSPN, CD109, MAK16, DCTD, BST2, KLF3, HNRNPH1, DESI2, LGALS1, SCAMP3, GALE, STAT6, UBA2, VDAC1, BANF1, CCT6A, UBE2J1, ARHGEF9, VCF1, SAC3D1, CALM2, LAP3, TRAM2, PTPA, ACTL6A, NPRL2, SEC63, UPK3BL1, SRFBP1, OSBPL9, HLA-DQB1, HMGXB3, CHAF1B, LPCAT4, DNAJA1, AFTPH, BTN3A2, CFAP36, TRIM25, CYP51A1, MAGEH1, KTN1, ATP6V0D1, RHOH, RFWD3, KYAT3, HLA-DPB1, ORC2, CDCA5, SMC5, CMPK2, SLC30A9, INTS15, STX10, HLA-DMA, TTC31, HSPBP1, SELENOI, HSPA4, TUBB4B, GGNBP2, FBXO6, IPO7, INTS9, CD70, TMEM41A, IDE, YBX1, GMNN, DVL2, ALCAM, CD7, MZT1, TP53INP1, PPP2CA, PIEZO1, ANXA5, ALG12, RUBCNL, PDIA3, TRAM1, SCOC, TRIP12, RSL1D1, EXOSC7, MCM3, TMEM117, SMARCD1, SPPL2A, SEC61A1, PPP5C, RAP2A, AHR, RASA4, NMRK1, TYROBP, ANXA7, SMG1, APPL1, DDOST, MGAT2, ADAM19, ATXN10, SS18L2, AHNAK, E2F3, DDX54, REV3L, UAP1, CPAP, SLC75A1, UPF2, SCLY, ST6GAL1, HGH1, ARHGEF1, LDHA, DAZAP2, VPS53, SLFN12L, XPO1, ERAL1, ARPC3, CEP170, RPLP1, MLH1, PRIM2, ATAD5, RASSF6, DYNC1H1, ORC1, PSME2, MCAM, SHISA5, HCFC1R1, BRCA1, GTF3A, MKKS, CLIC4, SPCS3, ANAPC15, POM121, KANSL1, TRIP6, GBP1, PHLDA1, DDX39B, MRPS18B, GATD1, LTV1, CEP97, SNX6, OMA1, THUMPD1, VILL, GTF3C6, NME1, CAMTA2, NDUFS8, CEP135, MTA1, JTB, CENPX, CMTR1, LCP2, GTF2H1, PRPF4, NOL7, CD180, RASSF7, STRN4, HSPA1A, TELO2, ACAP1, COQ8A, ELOA, UNG, PRKRA, STRADA, IMPDH2, RANBP2, NDUFB3, TFB1M, NAPA, USP1, NBR1, ARMC10, WFS1, TMEM147, SQLE, NPIPB5, GTSF1, POLE3, BCAR3, EMC1, IRF9, UBE2N, CPT1A, CHID1, HUWE1, ABCB7, NAA10, C22orf39, SOCS2, TRAF4, E4F1, POU2AF1, CGAS, PRKAR1A, CCT8, EMP3, CLSTN1, ZDHHC6, RBX1, R3HDM1, RABL6, HLA-DRB5, POLDIP3, GPR25, WDR46, DIS3, RAN, PPAT, FTH1, UFM1, KDM5A, SFT2D2, VAPA, EIF5A2, PSMD12, TMEM14B, GBP2, HCFC2, ASAH1, CLUH, TMBIM4, SELPLG, GALNT1, CD79B, MAP3K4, TFAM, CCT4, DNAJB9, COQ2, RPL26L1, ZNF576, MALT1, IQCB1, LRPPRC, RBM43, SLC61A1, RPS14, NUFIP1, LMAN1, CDK2, PFDN2, EGR2, GMPPB, HNRNPH2, ANXA6, PNPT1, ANTKMT, THAP3, MRPL35, PIK3R1, UFD1, DEK, CD247, G3BP1, SLC35A5, CCNDBP1, SLC25A36, CYB5B, XRCC5, UCK2, GPATCH8, RPS21, PSMD11, MCM5, FUBP1, EAF2, HACD2, PNN, CHMP4B, GART, RBL2, CSTB, CEP78, TRAF2, ALG3, KPNA3, ZMYM2, RHBDD2, POLR2D, KPNA4, FLII, CTDSPL2, BRCA2, MICU2, ADIPOR2, TNFRSF10A, SLC71A1, PGLS, CLEC16A, TAF1B, PPP1R10, TUBGCP4, BTG3, DHX15, VPS33A, SSNA1, LY6E, SLC27A2, MEF2A, RNF145, THOC7, GIT2, LSM10, TSR3, PHLPP2, MLF2, CSTF2T, TNFAIP3, FOXP1, LSM6, CTPS1, SMC6, RPS6KA3, JAK3, CNIH4, CDC23, SON, POLR1G, CCDC88B, VPS13D, QSER1, STX7, ESR1, CHML, P4HA1, ARF5, JAK1, PRPF40A, LRRC58, USP37, PPIB, SSR3, PPM1K, TRIM26, SMC3, MT2A, SRSF7, PSMD2, SF1, NDUFV1, CYP20A1, STAG1, AASDH, PRKCSH, CNP, VANGL1, TMEM106B, SEPTIN6, SMPD4, LYSMD2, KAT6A, ELP6, NCF4, SLC43A1, PTPN11, MVP, MRPL24, CYFIP2, GSK3B, KIF20B, UCP2, MYD88, NANS, RHOT2, IPO8, IMMT, IGBP1, STRAP, LCP1, TMEM167B, EIF2AK2, HNRNPDL, KCTD20, EEA1, ZC3H8, UHMK1, CEP250, PGGT1B, NMRAL1, TRAT1, TUBG1, DDB1, PYCR3, GOLGA2, CDC37L1, ME2, CTNNB1, IER2, AQR, NUP58, ACSL4, GINS1, ATF5, WDR70, DNAJA3, RTCB, GPI, BOLA2B, AURKAIP1, IFI30, PRPF8, SQSTM1, RPS17, NPTN, RABEPK, ALDOA, SRGN, SLC9A6, MT-ND2, NUP98, MACROH2A1, SET, SNRPN, CDK14, ZNF236, APOL2, ORAI2, ATXN1, SLC6A6, PMF1, TRIM22, SETD3, FNDC3A, SLC9B2, GLS, CLPP, PHTF1, BASP1, ERGIC3, PDE4B, CYB5R3, RBM23, BCL11A, CDC37, NSFL1C, H2AC20, TNFRSF18, LBR, KDM2B, TCTN1, YWHAQ, SRP19, GRWD1, PIM2, TXN, MYDGF, BTG1, ATAD1, TSEN15, TPGS2, SSRP1, MBNL1, PPP1R2, ARPP19, SMARCE1, USP3, GGCT, HINT2, NXPE3, RAB7A, CLCN6, TBC1D7, RSAD2, RMDN1, TRIM5, ELP2, SF3B3, MET, EP300, CHD8, IPO5, WDR43, PTPRC, ATAD3A, GPAM, DCPH1, SSU72, TUBA1B, RAC2, HLA-C, POLR2A, ADK, BOLA3, ARSA, PAF1, PARP12, HLA-DRB1, OASL, DCXR, UBAP2L, C12orf57, RBBP8, CD8A, NAMPT, CUL1, TKT, HSPA1B, ANTXR2, CDK6, STAT2, SFT2D1, MTERF4, MPDU1, NAXE, ISOC2, SEC24D, SRSF9, HLA-DQA1, SND1, RPL36AL, GUSB, YPEL3, CEP95, NDUFC1, ATF7IP, CENPS, APRT, MED28, RNF166, USP18, CHPF, POLR3GL, RAB9A, ASB8, MZT2B, RPS29, RABAC1, LEMD3, MTX2, RANBP3, BRMS1, KLF13, PTGES2, WIPI1, SEL1L, PUS7, PARVB, MAP4, MRPS10, CDC40, ATP6V1A, BACE2, CARD8, ATAD3B, IDI1, MRPL3, CITED2, DERL3, GFPT1, NR4A2, GIMAP4, IKBKB, CTSC, LPIN1, CD40, SEPTIN11, RPS15A, PDE7A, ATP5F1B, PEMT, MARS2, SUMF2, MMGT1, FAM111B, RBM10, BAG2, SYTL1, AVL9, HACD3, WASHC2C, H4C3, TMC8, LRP10, RIOK2, NDUFS3, TBC1D1, CHMP5, CPSF3, HEXD, SMIM14, NRBP1, CPPED1, MT-ATP6, KPNB1, DCK, EIF2A, HMGB1, INO80C, ICAM1, PRMT7, ZPR1, RNASE6, LY9, KDM6B, GNLY, FMC1, RXYLT1, ISG15, YWHAZ, DRAP1, TMEM131L, USP11, RSF1, FNDC3B, TMEM131, NASP, LMF2, PPM1G, CHAF1A, ZFAND5, ARRB2, DTL, NUMA1, INO80, DLAT, RPL36, IFIH1, GPRIN3, DYM, CHRAC1, GNG8, NUCB2, SLC25A4, PSMB9, SIGLEC10, FAM3C, ITM2A, TMF1, UTP20, ASF1A, PSPC1, PITPNB, PPP1R16B, CMTM6, RBM33, PPP1R14B, MARCKS, GNG7, ORC6, NAP1L1, BEST1, ANXA11, VPS36, PSME1, MOB1A, KRABD5, RRP7A, TMEM209, RBM26, GRINA, ATR, PRPF19, GIMAP7, MCM2, APC, SF3A3, HYPK, DDX3X, TOR1AIP2, USP24, PSMD3, TUT4, CRIP2, UBA5, PINX1, HSP90AB1, KMT2C, TMBIM1, POLR3K, PAK1IP1, PBDC1, LONP2, ZEB1, PSMD1, FAAP100, SEC24A, SPTBN1, PLEK, ZNF770, BDH1, EIF5B, SPIB, MORF4L1, YARS1, LYN, MT-ND1, POFUT4, SENP6, AIMP2, FERMT3, HPF1, FAF2, UBE2L6, ARL2, RAB14, CD9, YTHDF2, IQSEC1, CIAO1, SRSF1, LAT2, PDIA6, CHEK1, ZNF37A, TYW3, ATP5PB, OST4, MAX, TOX4, JCHAIN, FBXO7, EIF3A, LYST, SCARB1, SP4, TM9SF1, EIF2S2, NME4, ZFYVE19, TPP2, NOMO2, GNPAT, PPIA, SRSF11, HLA-DQA2, H1-10, AP1S2, EVL, HERC5, EBI3, TXNDC5, SPTAN1, TMEM140, MAD2L1, RFTN1, CDCA7L, ACTR1B, BCAP31, TRMT61B, ELAVL1, NDE1, CHMP1A, MCM4, HSDL2, TMEM208, FYTTD1, NDFIP1, SCD, SEL1L3, PBXIP1, CSNK1G1, MICAL1, RAC1, ST13, NUDT3, TMCO1, ATP8B4, PEA15, GET4, SLC38A5, STIP1, UBE2L3, GSR, RPL13A, GINS2, NAAA, UQCR11, ZNF771, RNF111, KCNA3, USF1, PHF10, PREB, ITPR1, RHOB, PRRC2B, DTYMK, DUS3L, NUP62, MARCKSL1, PLD3, MIOS, ANAPC16, KLF10, ITM2B, RBM42, POR, RABGGTA, MCEE, RRAS2, TRAPPC4, SHLD2, FABP5, TES, PRDM2, TRAF1, MIEN1, RBM34, RPL14, RECQL, NRBF2, TOMM22, CNOT2, SLK, NEMP1, UHRF1, SEMA4A, FEN1, CADM1, SLC12A6, CD27, NFKB1, TPT1, GM2A, FICD, GABPB1, G3BP2, YEATS2, TSLIG1, ARL8B, BCL3, UBE2A, SLC25A26, C1orf35, PSMG3, RBL1, CAPRIN2, SPATS2, NUB1, CD46, IRAG2, PPP4R3A, NIF3L1, RPS20, BMAL1, GID8, IFRD2, ZDHHC2, TYK2, JPT1, GBE1, SNX8, RAB28, SNRNP70, TIFA, DENR, UBA6, FBXL3, ILK, HMGA1, UBA3, SRPRA, KIFBP, OGA, TTC7A, SPEN, ANKRD36, MKNK2, TRIM73, DENND1B, LMCD1, OCIAD2, TMEM134, NSF, TMT1A, PRKAR1B, SERP1, CCDC138, IRF4, ITK, S100A4, CCT3, CLPTM1, BORCS6, CD19, SLC4A7, XPO4, AK2, RBM8A, NBPF9, HNRNPA1, PNPO, TXNL4A, SMARCC1, TFDP1, PANK2, POFUT1, NCBP2AS2, IFI6, TIMM50, POLR2J, CDK5RAP1, ITSN2, ENTPD1, DUT, ZBTB38, NUDT22, HELLS, SNX1, DIMT1, SNX2, CIRSR, EIF2S1, SLC27A4, LMNB1, PRF1, CCDC137, UVRAG, HNRNPA2B1, NFKBIB, ZCCHC17, SMAD2, RPS4X, CD63, VARS1, NOP2, ESYT1, DR1, EIF3L, PGP, NOC2L, PHB2, DAXX, FARSB, DOT1L, EMB, POLR3G, ZFR, HNRNPM, POLG2, PHF21A, CIMAP1B, RIOK1, DNAJC1, SUGT1, NOP56, RFC1, SMIM12, TMEM14A, DDX5, SAR1B, BSG, LIG1, MRPS5, AP2M1, NUDT4, SPATA20, EIF2S3, IL10RA, BCLAF1, AGK, SRM, HLA-DRA, TIMM21, MRPL28, UTP6, TMED9, VDAC3, SSR2, PRDX3, RILPL2, PJA2, GPSM3, COMT, MYNN, SREBF2, CNPPD1, TSLIG3A, ZMYM5, AHCTF1, HLA-DPA1, DDI2, LEF1, POLR2B, TUFM, DDX42, HERC2, MRPL15, WBP4, MED8, CD86, RAB8B, ABHD5, MACO1, SAMHD1, RWDD1, IRF2, LRRC8C, CEBPZOS, SNRPF, TFRC, ERN1, AP1G1, RPRD2, IFI27L1, TXNDC17, LDHB, CDC42SE1, STMP1, ITGA4, VGLL4, MACF1, ZNF518A, SLC29A1, LAMTOR2, PLAAT4, SRI, EIF4EBP2, FAM53C, TRAPPC3, DYNLT1, PLSCR1, JMY, SUN2, SMS, DNAJC19, VSIR, FCGR2B, MBP, IL32, POLR3C, SBNO1, SPOPL, ANKRD36C, PACSIN2, GOLPH3L, HSPD1, GPR132, DFFA, AKIRIN2, PTMA, VAV2, YWHAG, CXXC1, WDR12, NPM1, TRMT1, MRTO4, UCHL3, ASCC3, GFM2, CEP83, SLC52A2, NUP93, KNL1, NCBP1, SF3A1, IGFLR1, MED4, BEND4, PDS5B, CIAPIN1, NOLC1, CXCR5, CYTH4, SYNE3, C1QBP, ENDOD1, ABI1, NAP1L4, ZMAT2, WAPL, RIOK3, PTGES3, ATRX, JUNB, PPIF, TGFB1, SP110, PFN1, BRCC3, IFITM1, ILKAP, UBR4, ZBP1, CSDE1, NAPSA, SEPHS2, FAM219B, MUTYH, PSIP1, DHX36, PNO1, WASHC5, LMNB2, NUDT18, WDR76, CASP8AP2, ARL6IP1, UPF3A, CLINT1, LASP1, PARP15, ELL2, NUCKS1, XTBD1, PFKP, OXR1, CRIPT, COMMD3, SELENOM, BPNT2, SRSF8, MAD2L2, SRSF3, PIM1, PUS7L, HES4, ARID3A, CDC6, HMBS, NMI, HOPX, CASP10, CXCL5, IRF7, NUCLEOLIN, IVD, GTF2I, PLRG1, NEMF, FDFT1, CYB5A, SSR1, TLR10, GPR137, PRKDC, CCND3, CKLF, ZNHIT6, RNF213, SYVN1, SPG21, FKBP5, GANAB, KDELR2, CBX3, TCP1, SNAP29, HNRNPD, NGLY1, MS4A1, ARIH1, EDC4, ARPC4, NUP188, KGD4, POLR3D, ZNF593, COQ5, NLRC3, PTCD3, RNF181, PTPRCAP, ZNG1B, CXXC5, GNL3, GALNT3, BCKDK, SMNDC1, FAM107B, TYMS, SDF2L1, TVP23C, UTP23, UCKL1, CCAR1, CCR7, RPS27L, PAICS, CTBS, URI1, DCAF10, SLC25A37, CMC4, PUSL1, FBXW2, PIP4P1, FCRL2, GZMH, TMEM109, ARLN, MRPL20, TECR, RNASEH2C, MAN1A1, PABPC1, PUM3, ADSS2, ATIC, EDEM2, PTTG1IP, SETD5, NUDCD1, DCAF8, ZNF664, BLMH, HMGCS1, CSNK2A1, EFTUD2, MAP1S, MIF, MT-CO2, POLR1E, SCAND1, FTSJ3, NCBP3, ELAC2, HNRNPC, DYNC1I2, MT-ND4L, INO80D, TMX1, SUMO2, TMEM165, IL7R, MORC3, ARSB, EXOSC6, TSR1, PPFIA1, HDGFL2, PTPN12, EIF4G2, MPZL1, SLC3A2, SPATS2L, MAP4K4, TCF4, COX14, SH2D2A, KARS1, TBL3, ATP6V0A2, RGS14, LIME1, MANF, GAS6, CLTC, COCH, DPM2, ARHGAP1, SSR4, GTF2H5, RMND5B, DCTN4, KLHDC4, PAXBP1, STAT1, NNT, NME3, PRKD2, WARS1, CYBB, APOOL, PRR14L, LRRC41, BRI3BP, PARK7, LRRC40, ARID3B, GPN2, SUSD3, CUL5, KCNN4, IRAK4, SNX29, CD22, LTB, IMMP1L, TPR, GNB1, EIF3J, PHF14, RNH1, GLMN, PNOC, WDR33, PIK3R5, TCP11L1, SPECC1L, TMEM160, HSPA13, CHD1, NFKBIZ, SAPCD2, DYRK4, HNRNPH3, ZKSCAN1, TERF2IP, RTN4, GNPDA1, ARHGAP4, SP3, BANK1, MCM6, CEP350, NUCB1, VMP1, GLRX, SLC20A1, BCAT1, GCSH, PHPT1, CAPN2, HNRNPUL2, IARS2, RNF170, SMIM10L1, AFG3L2, FOS, RELB, PMVK, ERLEC1, PTBP1, WASHC3, KIR2DL1, MYO1D, GAPDH, TPM4, PHB1, PABPN1, PRAG1, SACK1G, RPS6, HPCAL1, TPI1, CCDC124, PLEKHO1, CYP4V2, JAK2, HSD17B12, MCUR1, FANCB, SNRPD2, UBTD2, CTNNAL1, TSC22D4, TFEC, PSMC4, NBDY, RRP15, ATAD2B, MX2, TRAP1, HLA-B, AGPAT5, SAMSN1, CD82, PPP2R5A, NDUFA3, CDC26, INPP5D, PDCD5, UBL5, NF2, LCK, RWDD2A, MT-ND6, MIS18BP1, SLC35E3, OAS1, SLC44A1, BRD9, TIMP1, MT-CO1, GMIP, ZMPSTE24, GPR180, ATP8A1, MAST3, USP12, TMED10, RASSF2, SHISAL2A, H3-3A, RANBP10, RAD50, CHURC1, TRMT13, ALDH1L2, RABGAP1L, ATP5MC1, POLA1, ZNF215, IFI27, REPS1, IQGAP1, DRC9, LRCH1, DKC1, CS, XPC, PDF, IFI44L, NOP16, CLIP1, IFI44, MYO1C, SCLT1, MYO9A, CENPM, IL4R, RAB31, ODC1, OLA1, DBNL, SDCCAG8, CFAP298, ALDH18A1, SERBP1, NIPA2, LARS1, CEP152, PPCS, DDX1, MTSS1, CHD1L, EML3, SMYD3, SLC35B4, CEBPZ, RAB30, C11orf58, EFR3A, ICMT, QDPR, POLA2, NPEPPS, DCUN1D5, DNMT1, CCDC134, SEC11C, TBC1D10B, SDE2, USP38, MAP4K1, PELI1, CD83, XBP1

Column: mmc2.xlsx-Platelet-Unnamed_0
Genes (755): PDE4D, TRAPPC3L, ARPP19, CDKN1A, RPS11, SLC25A6, CD151, SDCBP, FAM81B, GNG5, RASA3, PVALB, EIF1, PDAP1, CD74, DBI, VDAC2, PCMT1, ATP5MJ, PABPC1, ACTG1, TRAPPC5, TC2N, LIPA, N4BP2L1, G6PD, PPM1A, CMC2, RPL13, RPLP1, NAP1L1, TSLIG1, SELENOH, FAM110A, ANP32B, PFDN5, HNRNPF, SEC14L1, NOP10, RPS20, CAPN1, DEDD, BTF3, CARD16, PPP2R5C, RPS26, EVL, CAVIN2, CD47, HNRNPAB, C12orf57, HNRNPU, CDK2AP1, S100A11, VPS28, RPS19, EEF1G, SFT2D1, GPX4, NDUFS4, UQCRQ, PF4, STK26, FAM32A, H2AJ, HSPA8, MCUR1, RPS15, HNRNPA1, TPI1, ATP5MF, MAP7D1, SRSF6, USP39, RPS5, HLA-E, ISCA1, C12orf75, EIF1AY, UQCRH, MT-ND2, TPM4, GABARAPL2, AMD1, RNASEK, ZFP36L1, FRMD4B, RPL7A, RPSA, CCL5, ABLIM1, SKAP2, TXN, SCN1B, TMA7, SOD2, MYL12B, RAB37, WDR83OS, SELENOF, ODC1, CAMTA1, HNRNPH3, IFITM3, PSMB8, ABI1, POLR2G, VDAC3, PHF20L1, PRKACB, OSBPL8, COX7B, CDC42, TUBA1B, TUBB1, ATP5MC2, H3C10, SUPT4H1, SRSF5, LTBP1, SLC39A4, TCEA1, MYL9, NDUFA5, A1BG, LTB, PACSIN2, LAMTOR4, DUSP22, YBX1, CFAP161, ATP5PO, RPS8, LGALS1, FN3K, EIF4A2, DBNL, ITGB3, CLDN5, ERBIN, SARAF, YWHAE, MFAP3L, CHMP4B, VEPH1, RPL21, CYB5D2, MAPRE1, EEF1A1, PSMA7, LAMP2, EIF1B, MFF, RPL29, MCUB, TMEM50A, BCAP31, SWI5, RPL5, CLIC4, HMGN2, SF1, CALM2, FNBP1L, UBL4A, SERINC3, NPM1, AP2B1, CXCL5, SF3B6, RPL26, SLA2, ZGLP1, DAP, BEND2, ATP2A3, NEDD8, TLK1, LY6G5C, RPN2, RTN3, NDUFB4, ATP9A, RPS4Y1, SEC61G, IFITM1, NFE2, PTPN12, H2AC8, GTF2A2, PNKD, COX8A, PIP4P2, DCTN4, EIF4G2, TBCB, IVNS1ABP, MT-ATP8, RPL27A, FUS, PANX1, RPL23, BNIP3L, SMIM5, RPS3A, GMPR, RPS2, PHYKPL, AIDA, TZMP1, SERPINB1, CRBN, IFI30, PPBP, CYREN, TMEM91, TMEM167A, POLR2E, ACAP1, PHKB, SF3A2, TMEM185A, TSC22D1, SEPTIN6, UBXN4, AIG1, UQCRB, POLE3, F2R, WASHC1, SERP1, RPS27A, TMEM9B, SH3GLB1, UGP2, RPL38, CYB5R1, ETFA, FLNA, HSP90AB1, BZW1, GPR137, CGRRF1, TYROBP, ITGB3BP, PRKAR1A, STMP1, SNRPN, TXNL1, ZEB2, ANAPC16, THEM5, ATP5MK, PCNP, CSNK1A1, APP, PYCR2, TAX1BP3, DEK, EIF2B2, ITM2B, NDUFB2, RPL37A, RPL4, UBE2J1, MTHFD2L, TNPO1, HNRNPA2B1, BTG1, RPS3, ELOB, GRB2, SAV1, PPP1R12A, SECISBP2, PNP, SYF2, ERICH1, FKBP1A, TRIR, APOBEC3G, RPL12, UBL5, IL7R, RABAC1, TLN1, EEF2, YWHAZ, ZNF33A, MPIG6B, ARF5, FXYD1, RABGAP1L, PECAM1, RPL28, UXT, ANXA5, CLTA, H2AC6, MT-ND4L, TST, LPXN, PIH1D1, IKBKG, CCT6A, CUX1, VAMP8, FHL2, F11R, AKIRIN2, RPL34, TREML1, SH3BGRL2, SNCA, COX7A2, CTSA, VCL, TBPL1, TPM1, TPST2, RER1, PRR7, GP6, UBE2D3, MOB1B, STX11, EPB41, SDHA, PRKAR1B, ARHGDIA, LDHB, RPS27, DRAP1, UBXN2A, ITGA2B, SUB1, RPS18, MYCT1, H2BC11, TUBB4B, ARF1, MGST3, H2BC17, PSMA6, ADI1, DNAJC15, SRSF8, UBB, C11orf21, CD36, UBE2K, LSMEM1, CCDC85B, MT-ND6, COX5B, CSTB, EMC3, TFPI, CD84, HSPB1, TMEM230, SEMA4D, TNNC2, IL32, HBQ1, PRUNE1, TMSB4Y, STRAP, ARL8B, MTURN, UBE2B, CD68, FNBP1, RUFY1, YY1, STAT3, TRIM58, RPS21, TMSB4X, TALDO1, STX7, WASF2, NCK2, BEX4, CCPG1, RPL18A, CNST, SNAP23, COPE, BCL2L1, PSMA1, DGKD, ARLN, CMPK1, NUCKS1, MINDY1, MT-ND4, LYPLAL1, GLUL, PCGF5, CD247, ZNF385D, CXCL8, ZNF24, FUNDC2, RNF167, ARL6IP1, H2BC21, MBP, RPS13, CDC37, CAPZB, SPARC, SPINT2, TMBIM6, HGD, RPL3, TIA1, NDUFS6, COTL1, SF3A1, WDR1, BLZF1, H2BC15, LRRFIP2, CALM3, RPL7, ATP5F1B, ACP1, ZFAND1, ARMCX6, MPC2, NACA, USP33, YWHAQ, GLA, TXNIP, WDR13, UBE2I, RPL35A, ATRX, EIF3L, PPIB, PPP3R1, IGF2BP3, NOMO1, NDUFS5, PTTG1IP, CD164, THBS1, DPYD, GDI1, RAB14, ELOVL7, SEC62, RPL37, LCN2, MBNL1, RPL27, HLA-B, CTTN, PFN1, ADIPOR1, VIM, SF3B4, TGFB1, ORMDL1, UBE2F, ZYX, MORF4L1, TMEM258, RAB4A, PPP1R14A, BIN2, SNX6, LGALSL, AKIP1, OCIAD1, GTF3A, UBE2V1, PRRC2C, SPCS1, MAP1LC3B, COX6C, NME2, MEA1, HNRNPC, CUTA, IFITM2, CAPZA2, CYBA, SLC25A3, MAPRE2, RNF213, COXFA4, AKIRIN1, ICAM2, MYH9, NSA2, PSAP, BCAP29, ACSBG1, NDUFB7, NDUFA11, SAP18, CD63, CD37, ARL6IP5, TIMP1, CELF2, TMEM59, PAIP2, YWHAG, PTGES3, TAOK3, TMEM123, OST4, ALDOA, PARK7, NDFIP1, HACD4, ST13, H2AC11, TNFSF4, COPZ1, PDIA6, RPL10A, SMOX, RAB6A, ANXA11, SELENOT, COX5A, UBE2N, CLCN3, CYB5R3, RGS6, TRAM1, GNAS, CLIC1, LRRC8D, PRDX1, SLC50A1, CDKN2D, EIF5, RSRP1, LAMP1, COX6B1, EMD, SLC38A1, PDIA3, HMG20B, RPL36, RBIS, GET1, MEPCE, RAB11A, ABLIM3, SSBP2, SCP2, HNRNPA0, VKORC1, ITPRID2, DCTN2, TUBA1C, COX7C, RPL22, RPS17, MYL6, UQCR10, CARD8, PF4V1, BNIP2, RSU1, ATP5IF1, AP2M1, HCST, BACC1, KPNB1, DYNLL1, RPLP2, CHLSN, MT-ATP6, ARPC5, ATP6V0C, SMDT1, TAPBP, C12orf76, HSBP1, HINT1, SEC61B, GP1BA, ACTR10, DPF2, VAPA, SNX9, ACAP2, NRGN, PGD, CCNG1, UPF3A, INAFM2, RGCC, PPP6C, GPI, COMMD6, LMAN1, EML4, SNAPIN, CNBP, RPL35, CABIN1, COMMD7, STXBP2, ANAPC5, TMSB10, ADD3, FAH, YTHDF2, NSD3, ANKRD28, RMC1, SMS, UBC, BRD2, ATP5ME, EIF5A, DNAJC4, RPL9, PDE5A, GTF2B, YWHAB, HSP90AA1, PDZK1IP1, RPL11, MAGED2, G3BP2, TMOD3, IL6ST, CHD9, TMEM140, PDGFA, RAB1B, CIRBP, GUCY1B1, KRAS, PTCRA, H1-4, TBC1D15, LAT, MISP3, SCAF11, RPA1, CD82, H1-2, MEIS1, ENO1, RPS19BP1, TRAPPC2, RHOA, MED8, CRKL, CCND3, CCNDBP1, FRMD3, PDLIM5, ACTN1, RHOG, POLR2L, SH3BGRL, WASHC3, AP2S1, CD9, HLA-A, CTNNAL1, H3-3B, PTGS1, INKA1, SEPTIN2, TMEM106C, HMGN1, GRAP2, NUCLEOLIN, TM2D2, HINT2, IRAG2, LSM1, LPP, RPLP0, ATP6AP2, PRR13, SEPTIN4, RPS23, ERP29, TUBA8, MAP4K5, RPS28, UFD1, COX6A1, CSNK2B, SMAD2, PEF1, ZCCHC17, ARL2, FAXDC2, ATP2C1, RPL36AL, FKBP8, RPS6, RPL24, GMFG, SND1, GP9, CORO1A, MKRN1, R3HDM4, PLA2G12A, RPL17, ATP6V0E1, MTFR1L, CHCHD2, CSDE1, SKP1, VTI1B, ATP6V1F, EDF1, POMP, SRSF10, BSG, EMP3, MRPL18, NENF, RPL23A, GNG11, RAB5C, MT-ND5, EIF4E, EID1, CPQ, LIMS1, RIT1, PPP4R2, TRAPPC1, RNF11, TMEM60, H2AZ2, LDHA, GDI2, RGS10, TACC3, PSMD6, SLC40A1, SON, ZFP36L2, FTL, ATP6V1G1

Column: mmc2.xlsx-Treg-Unnamed_0
Genes (64): USP9X, TNFRSF4, SOCS1, TXK, LEPROTL1, ISG20, NOG, PCED1B, ICOS, GNG2, RGCC, PTGER2, MKRN1, HSPA8, HNRNPU, RAP1A, TIGIT, CLTC, CYBA, SPTAN1, METTL9, TAOK1, ITGB1, LTB, SP100, TCF7, PTPN4, CAST, TNFRSF1B, CCR7, S100A4, CORO1B, LNPEP, CXCL5, STK17B, IFNGR2, MBNL1, GIMAP4, SRRT, RPL41, FLT3LG, ARL4C, SELL, CRTC3, CLIC1, PIM1, SYNE2, IL2RA, CISH, CTLA4, SIRAL2, FOXP3, BCL2, PSME2, S100A6, HIF1A, ITGA4, ISG15, GIMAP7, SOCS2, REXO2, BTG2, SARAF, CASP3
